Paper: PMC6444381
Source: Rummagene, which extracts columns of genes from supplementary tables. Genes are given as human symbols even where the study used another organism, and not in the table's order.

Column: dvz004.nxml--Genes
Caption: ran pathway analysis of the genes for which the significant CpG hits were mapped (**Table 4**)  pathway information for genes with CpG sites significantly associated with maternal metabolite levelsBDNFBEST4CTDSP2NEK11NUP88PCRMND5ASEPT2SGCETNPO1TTYH1
Genes (11): URM1 BEST4 PC POU6F2 MYCBPAP TNPO1 TTYH1 APCDD1L BDNF RMND5A WDFY4

Column: dvz004.nxml--Gene
Genes (10): PC RMND5A CTDSP2 BEST4 TTYH1 NEK11 BDNF NUP88 TNPO1 SGCE
